Paper: PMC3968062
Gene lists read by software from the paper's tables and supplementary files (Rummagene). Names were converted to human gene symbols, whatever the organism studied; row order is not kept.

Column: pone.0093198.pdf-1-Abbrev
Genes (7): CD68, GAPDH, LIPE, PNPLA2, PPIA, RETN, RPL19
